Paper: PMC11360842
Source: Rummagene, which extracts columns of genes from supplementary tables. Genes are given as human symbols even where the study used another organism, and not in the table's order.

Column: v1.xml-TABLE_1-ProteinFamily
Genes (17): DNAJC5 DNAJC21 DNAJC3 DNAJC14 DNAJB14 DNAJC16 FLVCR2 DNAJC13 DNAJB4 DNAJC9 DNAJB9 DNAJB12 HSPB1 DNAJB1 DNAJC10 SEC63 DNAJC8
